Paper: PMC11325819
Gene lists read by software from the paper's tables and supplementary files (Rummagene). Names were converted to human gene symbols, whatever the organism studied; row order is not kept.

Column: 11689_2024_9563_MOESM1_ESM.docx-1-Gene
Genes (20): NF1 DONSON KDM6A DDX3X BBS10 CREBBP ASXL3 KCNQ2 TRIO PPM1D UBE3A ANKRD11 WAC FMR1 CNOT3 SPRED1 NSD1 EP300 GRIN2B CTNNB1
